Paper: PMC10956967
Source: Rummagene, which extracts columns of genes from supplementary tables. Genes are given as human symbols even where the study used another organism, and not in the table's order.

Column: medi-103-e37358.nxml-Table_1-Gene
Genes (9): C1QTNF6, TNS4, H2AX, GTSE1, STEAP1, GJB3, SLC2A1, DNASE1L3, BEX4
